Source: Rummagene, which extracts columns of genes from supplementary tables. Genes are given as human symbols even where the study used another organism, and not in the table's order.

Genes (34): A1BG AHSG ALDOA ANGPT2 ANGPTL3 ANXA1 APOA1 BGN CCN2 CD59 CRABP2 EEF1A1 FGFR1 HSP90AA1 HSP90B1 HSPB1 IGFBP7 ITGB3 KRT14 KRT5 MFGE8 NRP1 PECAM1 PKM PPL PRSS1 S100A7 S100P SERPIND1 TGM2 THBS1 THBS4 TUBA3C VWF
Column: v1.xml-Table_2-Gene_Name

Genes (14): ATP5F1B B2M FMOD HPX HSP90AA1 JUP KRT17 LAMC1 RAB11A RPL7 S100A7 SERPINB12 SPRR1B TXNDC17
Column: v1.xml-Table_3-Gene_Name

Paper: PMC12590308
